Source: Rummagene, which extracts columns of genes from supplementary tables. Genes are given as human symbols even where the study used another organism, and not in the table's order.

Genes (12): ARID5B, BIRC3, COX17, OR4M1, PGBD4, SRP72, TAF4B, TMEM164, TRDMT1, TULP4, ZBTB41, ZMAT1
Column: aging-13-203505-s004.xls-Supplementary_Table_3-Unnamed_2
Caption: 45 classifiers is enriched in differentially expressed transcript clusters based on their fold changes (**Supplementary Table 3**)

Genes (41): AFF3, ARID5B, BACH2, BANK1, BCL11A, BCL2, BIRC3, BLNK, BTLA, CCDC50, CCR7, CD22, CD79A, CD79B, CIITA, CXCL8, FCMR, FCRL1, GPR183, IGF2R, IL2RA, IRF4, MGAM, MS4A1, NOTCH2, PADI4, PAX5, PCDH9, RAB30, RALGPS2, RFLNB, RNF182, STAP1, STRBP, SWAP70, TCL1A, TMEM164, TTN, VPREB3, ZMAT1, ZNF154
Column: aging-13-203505-s003.xls-Supplementary_Table_2-Unnamed_2
Caption: 1A. Differential expression analysis identified 56 and 79 up- and down-regulated transcript clusters respectively (**Supplementary Table 2**)

Paper: PMC8457609
